Paper: PMC6636394
Source: Rummagene, which extracts columns of genes from supplementary tables. Genes are given as human symbols even where the study used another organism, and not in the table's order.

Column: Data_Sheet_1.docx-6-Cytokine_Abbreviation
Caption: < 0.05 for both up- and down-regulation between treatment time points are shown in **Supplement S1**  Click here for additional data file
Genes (5): KITLG, EGF, CXCL9, CXCL10, ICAM1
